Source: Rummagene, which extracts columns of genes from supplementary tables. Genes are given as human symbols even where the study used another organism, and not in the table's order.

Genes (5): CD4, ITGAE, TIA1, CD8A, NCAM1
Column: 12308_2008_Article_6.nxml--Subtypes
Caption: [10–19]. Only less than 10 reported GTCL had a small- to medium-sized cell morphology [1**2**]  Classification of primary GTCLCD3CD4CD8CD56CD103Granzyme BTIA-1

Paper: PMC2712325
